Source: Rummagene, which extracts columns of genes from supplementary tables. Genes are given as human symbols even where the study used another organism, and not in the table's order.

Genes (316): ABCF1, ACOT7, ADRM1, AGO2, AIMP2, AKR1A1, AKR1B1, AKR1D1, ALDH1L1, ALDH9A1, ALDOB, ALDOC, AMDHD1, AMOT, AMPD2, AP1B1, AP1M1, APEX1, APPL1, ARF6, ARHGAP1, ARHGAP45, ARPC4, ARRB1, ASNS, ATIC, ATP6V1B2, ATP6V1H, BDH2, BLVRA, CACNA2D1, CACYBP, CAD, CAPZA1, CAPZA2, CARM1, CASP6, CCN1, CCT4, CCT7, CD2AP, CD63, CDC37, CDK1, CERT1, CFAP20, CHMP1B, CHMP4A, CLUH, CNDP2, CNP, COL3A1, COPS4, COPS6, COTL1, CPNE1, CTBP1, CTBP2, CTNNA1, CUL2, CUL5, DDB1, DDX1, DDX39B, DDX6, DHX36, DIS3, DNAJA1, DNM1L, DNM2, DNPEP, DPYS, DPYSL3, DRG1, DSTN, ECHDC1, EGFL7, EHD1, EHD4, EIF2B1, EIF2S2, EIF2S3, EIF5B, ELP1, EML4, EPPK1, EXT1, FABP5, FAHD2A, FAP, FBXO22, FN3KRP, FREM2, G6PD, GAL3ST1, GALT, GARS1, GBE1, GCN1, GFPT1, GGPS1, GLMN, GMPPB, GNB4, GNG12, GRWD1, GSTM2, GUCY1B1, GYS1, H6PD, HAGH, HAL, HCFC1, HDAC1, HDAC2, HGD, HK2, HPRT1, HS6ST2, IQGAP1, JAK3, KHDRBS1, KPNA4, KYAT3, LANCL2, LCP2, LRRC47, LSM6, LYPLAL1, MAN2B1, MAP2K1, MAPK3, MAT2B, MCM5, MCTS1, MDH1, MDH2, ME1, MEMO1, MINDY3, MITD1, MRC2, MTAP, MTHFR, MTR, MVB12A, MYG1, MYO1C, NAA10, NANS, NAPA, NARS1, NBEAL2, NCBP1, NIF3L1, NLE1, NMRAL1, NMT1, NOL6, NPEPPS, NRBP1, NRDC, NSF, NT5C, NUDC, NUDT5, OGFOD1, OTUB1, P3H1, P4HA1, PA2G4, PAAF1, PABPC4, PACSIN2, PAK1IP1, PCBP2, PDE5A, PDGFC, PDIA6, PDXP, PEBP1, PFKP, PGM2, PIK3CG, PITHD1, PITPNB, PLAT, PLD3, PLS3, PMEL, PMM2, POLR2E, PPAT, PPCS, PPP1R7, PPP2R5A, PPP4R3A, PPP5C, PPP6C, PRKAR2A, PRKD2, PRKDC, PRMT5, PRPSAP1, PSMA4, PSMC6, PSMD1, PSMD10, PSMD11, PTBP1, PTPA, PTPRD, PXDN, PYGL, PZP, QARS1, RANGAP1, RAP1GAP2, RASA1, RASGRP2, RBBP7, RHOG, RNF123, RNMT, RNPEP, RPL12, RPL13, RPL23, RPL27A, RPL5, RPL6, RPL8, RPS12, RPS2, RPS20, RPS23, RPS25, RPS3, RPS3A, RPS4X, RPS5, RPSA, RRM1, RRP9, RUVBL2, SAE1, SCAMP3, SCYL2, SDK1, SEC23B, SEC31A, SELENBP1, SEMA3A, SEMA4C, SEMA7A, SEPTIN6, SEPTIN7, SEPTIN8, SERPINA5, SF3A3, SF3B1, SFPQ, SGCE, SHMT1, SLC16A1, SLC3A2, SLK, SMU1, SNRPB2, SNRPD1, SNX2, SNX5, SPON1, SRPX, SSRP1, STXBP2, SYNCRIP, TALDO1, TBCD, TG, THYN1, TIE1, TIMP3, TRMT61A, TSG101, TSLIG3A, TSN, TSPAN6, TTLL12, TTYH3, TUBB4A, TWF2, U2AF2, UAP1, UBE2L3, UBR4, UCHL3, UGDH, UMPS, UPF1, UROC1, USP7, USP9X, VARS1, VBP1, VPS26A, VPS28, VPS35, VTA1, WDR44, WDR5, WDR77, WNK1, XPO5, XPR1, YBX1
Column: JEX2-4-e70058-s001.xlsx-S15-Unnamed_3

Genes (313): AARS1, ABCE1, ABRAXAS2, ACAT2, ACO1, ACO2, ACTR1A, ADAM10, ADAMTS1, AFP, AGL, AHCY, AKAP12, AKR7A2, ANGPTL7, ANXA11, ANXA4, ANXA7, AP1G1, AP1S1, AP2A2, APLP2, APOBR, APRT, ARPC1B, ASL, ATG7, ATP2B1, ATP6V1A, ATP6V1E1, BABAM2, BCCIP, BPIFB1, BRCC3, BROX, BZW2, CAB39, CAPN7, CAPZB, CARS1, CASK, CBLN1, CBR1, CBS, CCT6A, CDC40, CDH1, CDH13, CDH23, CDK2, CEP55, CFHR5, CHGA, CHGB, CHMP1A, CHORDC1, CKAP5, CKB, CKMT1B, CLIC4, CNOT1, COPA, COPB1, COPS2, COPS5, CPD, CRLF1, CSAD, CSF1, CSNK2B, CST3, CSTF3, CTH, CTNNB1, CUL3, CUL4A, DAPK2, DARS1, DCAF7, DCPS, DDX17, DDX3X, DHRS11, DHX15, DIAPH1, DIP2B, DKC1, DNAJA2, DPP9, DPYD, DPYSL5, DRG2, DYNC1H1, DYNC1LI1, EDIL3, EEF1A2, EIF3M, EIF4A1, EIF4A3, EIF6, ELAC2, ELP3, EMILIN2, ENO3, ENPP1, EPB42, EPRS1, EXOSC4, EXOSC9, EXT2, F7, FARSA, FBP1, FHL1, FHOD1, FSCN1, FST, GALK1, GALNT10, GART, GBA1, GCLC, GDI1, GLRX3, GMDS, GOLIM4, GOLM1, GP1BB, GPI, GRHPR, GSK3A, GSTA5, GSTM3, GUCY1A1, HARS1, HGS, HMGCS1, HNRNPA2B1, HNRNPM, HNRNPUL1, HSPA13, HSPA4, HSPA4L, HSPH1, IARS1, IDH1, IGSF3, IL7R, ILF2, IPO11, IRS4, ITGA5, KARS1, LAMA5, LANCL1, LAP3, LCMT1, LGALSL, LRG1, LRRN4, LTBP1, LTBP2, LYN, MAGED2, MAPK1, MAPK14, MARS1, MAT1A, MEP1A, MGAT2, MIA3, MON2, MPI, MPST, MYH10, MYH11, MYO6, NAA50, NAMPT, NCAN, NEK9, NIBAN2, NLN, NOP56, NOTCH3, NUDT12, NUTF2, OAT, OSGEP, PACSIN3, PAH, PAICS, PAK2, PAM, PAPSS1, PBLD, PGAM1, PGP, PHGDH, PI16, PLCG2, PLOD3, POFUT1, POLR2G, POLR3B, POLR3C, PPA1, PPIC, PPIL1, PPM1F, PPP2R1A, PPP4C, PREP, PRKACA, PRKACB, PRKCSH, PRPSAP2, PRXL2B, PSMC3, PSMD14, PSMD7, PSMD8, PTGFRN, PUS3, PUS7, PYCR3, PYGM, RAB2A, RAB35, RABGGTA, RACK1, RARS1, RBM8A, RBP1, RCC2, RDX, RECQL, RGN, RO60, ROCK2, RPA2, RPL10A, RPL14, RPL30, RPL4, RPL7, RPL7A, RPS13, RPS24, RPS7, RPS8, RTCB, RUVBL1, SARS1, SCFD1, SEC23A, SERINC5, SERPINB3, SERPINE2, SERPINH1, SETD3, SEZ6L, SEZ6L2, SF3A1, SH3GLB1, SLC7A5, SMC3, SMC4, SND1, SNRNP40, SNRPA1, SNRPD3, SNRPF, SNX1, SORD, SPP1, SRM, STAT3, STRAP, STXBP3, SUPT16H, SUPT6H, SUSD5, TATDN3, TFG, TFPI, TIMP2, TKFC, TLE3, TLN2, TNPO1, TOMM70, TPM3, TRIM28, TRMT1, TSNAX, TTC38, TUBB6, TXN, UBA3, UBLCP1, UGGT1, UGP2, USP14, VPS29, VPS4A, WDR82, XPNPEP1, XPO1, XPO7, XYLB, YWHAQ, ZC3HAV1
Column: JEX2-4-e70058-s001.xlsx-S15-Unnamed_6

Genes (250): ACLY, ACTA1, ACTBL2, ACTN4, ADAMTS13, ALDH16A1, ALDOA, ANXA2, ANXA5, ANXA6, AP2A1, APCS, ARCN1, ARF4, ARRDC1, ASPN, ASS1, ATP1B3, B4GAT1, BGN, BLMH, BLVRB, BMP1, BPGM, BSG, C1QTNF3, C1RL, C3, C5, C7, C9, CA12, CA2, CALR, CAND1, CAP1, CAPN1, CAPN2, CCT3, CCT8, CD47, CD81, CD9, CDC42, CFH, CILP2, CLEC11A, CLIC1, CLTC, CNTN1, COL5A1, COL6A1, COL6A2, COL6A3, COPS3, CORO1A, CP, CPN1, CTPS1, CZIB, DBH, DDX21, DERA, DPP4, ECM1, EEF1G, EIF3D, EIF3I, EIF5, ENO1, EVI2B, EXTL2, EZR, F11, F11R, F13A1, FAT4, FBLN1, FERMT3, FLG2, FLNA, FLOT1, FLOT2, FMOD, GALE, GALNT2, GANAB, GAPDH, GDI2, GET3, GGH, GLIPR2, GNAI2, GNAS, GNB1, GNB2, GNPTG, GPC4, GPS1, GPX3, GSR, HBA2, HMCN2, HNRNPU, HPSE2, HSP90AA1, HSP90AB1, HSPA5, HSPA8, HSPB1, HSPD1, HTRA1, HUWE1, IGF2R, IGFALS, IGSF8, ILK, IPO7, ITGA2, ITGB1, ITGB3, KPNB1, LAMA2, LAMB1, LAMC1, LAMP1, LAMP2, LCAT, LDHA, LDHB, LDLR, LIMS1, LMAN2, LPAR2, LPL, LRP1, LTF, MAN1A1, MAPRE1, MARCKSL1, MCM6, MFGE8, MGAT1, MSN, MXRA5, MYH9, NACA2, NAP1L1, NAP1L4, NDNF, NID2, NUCLEOLIN, OGN, PARVB, PCDH12, PCDHGC3, PCOLCE, PCOLCE2, PDCD6, PDCD6IP, PDIA3, PFKM, PFN1, PGD, PGK1, PKHD1L1, PKM, PLEK, PLXNB2, PNP, PODXL, POSTN, PPIA, PPIB, PRDX1, PRDX6, PROC, PROCR, PSMA1, PSMA2, PSMA3, PSMA6, PSMA7, PSMB1, PSMB2, PSMB3, PSMB5, PSMB6, PSMC1, PSMC2, PSMC5, PSMD2, PTGES3, PTPN11, PTPRF, PTPRS, PTX3, PYGB, PYROXD2, RAB1A, RAB21, RAB5C, RAB7A, RAB8A, RAC1, RAN, RAP1A, RHOA, RPL18, RPL22, RPLP0, RSU1, SDCBP, SEPTIN2, SERPINA11, SERPINA7, SERPINC1, SERPINF1, SLC1A5, SLC2A1, SLC44A1, SNX6, SPTBN1, STOM, TCP1, TFRC, TGFBI, THBD, THBS3, TLN1, TNXB, TOP2A, TPI1, TSPAN9, TUBA4A, TUBB, TUBB1, TUBB3, TXNDC5, UBE2O, USP15, VAT1, VCL, VCP, WDR1, YWHAB, YWHAE, YWHAG, YWHAH, YWHAZ
Column: JEX2-4-e70058-s001.xlsx-S16-Table_S16_The_list_of_technique-elevated_proteins_identified_by_Limma

Genes (397): AAMP, ABCF1, ABRAXAS2, ACACA, ACAP2, ACAT2, ACO2, ACOT7, ACTL6A, ACTR1B, ADAR, AGL, AIMP2, AKR1B1, AKR1D1, ALDH1L1, ALDH7A1, ALDH8A1, ALDH9A1, ANGPTL2, ANGPTL7, ANXA7, AOX1, AP2M1, AP3B1, AP3D1, APEX1, APPL1, ARIH2, ARPC1A, BAG5, BDH2, BHMT, BMP7, BPNT1, BRCC3, BUB3, BZW1, CACNA2D1, CAD, CAPN7, CARM1, CASK, CBR1, CCT4, CD2AP, CFAP20, CHD4, CHMP4A, CHMP5, CHORDC1, CLSTN3, CLUH, CMBL, CNOT1, COPB2, COPG1, CORO1B, CPD, CPNE8, CRABP2, CRLF1, CSE1L, CSNK2B, CSTF1, CSTF3, CTH, CTPS2, CUL1, CUL3, CUL4A, CUL4B, CUTC, DARS1, DCPH1, DCPS, DDAH1, DDX1, DDX42, DDX5, DHRS11, DHX9, DIAPH1, DIPK2A, DIPK2B, DNAAF10, DNM3, DPYD, DPYS, DPYSL3, DPYSL5, DRG2, DYNC1H1, DYNC1LI1, EDIL3, EEF1A2, EEF1D, EFTUD2, EIF2B1, EIF2S1, EIF2S2, EIF2S3, EIF3A, EIF3B, EIF3H, EIF3L, EIF4E, EIF4G1, EIF5A, EIF5B, EMG1, EML2, EML4, ENO2, ENO3, ENPP1, EPHX1, EPRS1, ESYT1, ETF1, EXOSC4, FAHD2A, FAM184A, FARSA, FARSB, FBP1, FEN1, FLNB, FNTA, FREM2, FSCN1, FTH1, GAL3ST1, GALNT10, GBA1, GBE1, GCLC, GFPT1, GLA, GLMN, GLO1, GLOD4, GLRX3, GMPPA, GMPS, GNE, GNG12, GPI, GSK3A, GSPT1, GSTA5, GUCY1A1, HADH, HAGH, HCFC1, HGS, HMBS, HNRNPL, HNRNPUL2, HPD, HS6ST2, HSPA13, HSPA4L, HSPH1, IARS1, IGSF3, ILF3, IMPDH2, IPO11, IPO9, IQGAP1, IRS4, ISOC1, ISYNA1, JAK3, KPNA4, KYAT3, LAMA5, LARS1, LCMT1, LCP2, LGALSL, LRBA, LRRC40, LSM2, LTA4H, MAN2C1, MAP2K1, MAPK3, MARS1, MAT2A, MBTPS1, MCM5, MDH2, MGAT2, MINDY3, MPI, MSRA, MTA2, MTHFD1, MVB12A, MXRA8, MYG1, MYLK, NAA50, NAE1, NAMPT, NANS, NECAP2, NF2, NIT2, NMT1, NONO, NOP2, NOTCH3, NSF, NT5C, NT5C3B, NUDC, NUDT5, NUP43, OAT, OGA, OLFML3, P4HA1, PAAF1, PABPC4, PACSIN3, PAFAH1B1, PAK1IP1, PALS2, PANK4, PAPSS1, PCNA, PFAS, PGLS, PGM1, PGP, PHGDH, PLAT, PLCB3, PLD3, PLOD3, PLRG1, PLS1, PNPO, POLR1C, POLR2A, POLR2E, POLR3B, PPAT, PPCS, PPM1F, PPP1CC, PPP2R1A, PPP2R2A, PPP4R3A, PPP5C, PREP, PRKACA, PRKD2, PRMT1, PRPF19, PRPSAP1, PSAT1, PSMD1, PSMD10, PSMD14, PSME2, PSME3, PSME4, PTER, PTK7, PTPRM, PUS3, PYGM, PZP, RAB35, RAB4A, RAB5B, RACK1, RAE1, RANBP1, RARS1, RASA1, RBM8A, RBP1, RCC1, RCC2, RNF123, ROCK1, ROCK2, RPA1, RPL11, RPL15, RPL23, RPL6, RPS10, RPS11, RPS12, RPS15A, RPS18, RPS2, RPS3A, RPS4X, RPS5, RPS6KA3, RPS9, RTCB, SARS1, SART3, SCFD1, SCRN2, SEC13, SEC23A, SEC23B, SEC23IP, SEC24C, SEC24D, SEMA3G, SEMA4C, SEMA6D, SEMA7A, SERINC1, SERINC5, SERPINB3, SERPINE2, SETD3, SF3B3, SH3GL1, SH3GLB1, SHMT1, SLC3A2, SLC7A5, SMC1A, SMC4, SMPDL3B, SNRPA1, SNRPD1, SNRPD2, SNRPD3, SNRPE, SNRPF, SNX2, SORD, SPON1, SRM, SRPK1, STAT1, STRAP, STRN, TARDBP, TATDN3, TGFBR3, THOP1, THYN1, TIGAR, TKFC, TKT, TM9SF2, TNPO1, TOLLIP, TOMM70, TOP1, TRIM28, TRMT6, TSLIG3A, TSNAX, TSPAN6, TTC38, TTLL12, TUBB6, UBA2, UBA6, UBLCP1, UMPS, USO1, USP14, USP39, USP7, USP9X, UXS1, VARS1, VBP1, VPS28, VPS35, VPS4A, VPS4B, WARS1, WDR26, WDR82, XPO1, XPO5, XRCC5, XRN2, XYLB, ZC3HAV1
Column: JEX2-4-e70058-s001.xlsx-S17-Table_S17_The_17_distinct_protein_clusters_identified_by_the_hierarchical_clustering_analysis_of_the_LC-MS_MS-based_proteome_profiling

Genes (394): AARS1, ABCE1, ACO1, ACTN1, ADAMTS1, ADK, ADRM1, ADSS2, AFM, AFP, AGO2, ALDH1A1, ALDOA, ALDOC, AMDHD1, AMOT, ANTXR1, ANXA5, ANXA6, AP1M1, AP1S1, AP2A1, AP2A2, APEH, APP, ARF6, ARRB1, ARRDC1, ASL, ASNS, ATG7, ATP2B1, ATP5F1B, ATP6V1B2, AZGP1, B4GALT4, BGN, BLVRB, BMP1, BPGM, BZW2, CACYBP, CALR, CAND1, CAP1, CASP6, CBS, CCT3, CCT5, CCT8, CD47, CDC40, CDC42, CDK1, CDK2, CERT1, CFL1, CHMP1A, CHMP1B, CHMP4B, CKAP5, CKB, CKM, CKMT1B, CLEC3B, CLIC1, CNDP1, COL1A2, COPA, COPS4, COPS6, CORO1A, CPOX, CSAD, CTBP1, CTBP2, CTPS1, CUL2, CXADR, CYB5R3, DAPK2, DBH, DDI2, DDX39B, DDX3X, DDX6, DHX15, DHX36, DIP2B, DNAJC7, DNPEP, DPP4, DPP9, DSG1, DYNC1I2, ECHDC1, ECM1, ECPAS, EGFL7, EIF3E, EIF3F, EIF3M, EIF4A2, EIF6, ELAC2, ELOB, ELP1, ELP3, ENO1, EPB41, EPPK1, EXOSC2, EXOSC9, EXT1, EXTL2, EZR, F9, FAP, FARP1, FBLN2, FBLN5, FBXO22, FH, FHOD1, FLNA, FLOT1, FLOT2, FN3KRP, FTL, FUCA1, GALK1, GALM, GALNT7, GAPDH, GART, GCN1, GDI2, GET3, GGPS1, GLIPR2, GMDS, GNAS, GNB1, GNB2, GNB4, GRWD1, GSR, GSTM2, GSTM3, GSTO1, GSTP1, GUCY1B1, GYS1, H6PD, HAL, HARS1, HAT1, HDAC1, HDAC2, HGD, HK2, HMCN2, HMGCS1, HNRNPA2B1, HNRNPK, HNRNPUL1, HRNR, HSP90AB1, HSP90B1, HSPA8, HSPB1, HSPD1, HSPG2, IGF2R, IL1RAP, ILK, ITGA2, ITGA6, KARS1, KCTD12, KHDRBS1, KPNA2, KPNB1, KRT14, LAMP1, LAMP2, LANCL2, LDHA, LDHB, LIMS1, LMAN2, LRRC47, LSM6, LYPLAL1, M6PR, MADCAM1, MAGED2, MAN1A1, MAN2B1, MAPK14, MARCKS, MARCKSL1, MAT1A, MAT2B, ME1, MITD1, MON2, MPZL1, MRC2, MST1, MTAP, MTHFR, MYH9, MYO6, NAA10, NAA15, NARS1, NCBP1, NIBAN1, NIBAN2, NIF3L1, NLE1, NLN, NME1, NOL6, NRBP1, NUCLEOLIN, NUDT12, NUTF2, OAF, OGFOD1, OSGEP, OTUB1, PACSIN2, PAH, PAICS, PAK2, PBLD, PCBP2, PCDH12, PCOLCE, PDCD6IP, PDE5A, PDGFC, PDXP, PFKM, PFN1, PGAM4, PGK1, PGM2, PGM3, PIK3CG, PITHD1, PITPNB, PKHD1L1, PKM, PLCG2, PLEK, PNP, POLR3C, PPIA, PPIB, PPIC, PPIL1, PPP1R7, PPP4C, PRDX6, PRKACB, PRKAR2A, PRKDC, PRMT5, PROCR, PRPF8, PRXL2B, PSMA2, PSMA3, PSMA6, PSMA7, PSMB2, PSMB3, PSMB5, PSMB6, PSMC1, PSMC2, PSMC4, PSMC5, PSMC6, PSMD11, PSMD13, PSMD3, PSMD7, PSMD8, PTBP1, PTPRD, PTPRF, PTPRK, PTPRS, PTX3, PUS7, PYCR3, QARS1, RAB14, RAB21, RAB7A, RAB8A, RABGGTA, RAN, RAP1A, RBBP7, RECQL, RGN, RNMT, RNPEP, RO60, RPA2, RPL12, RPL13, RPL14, RPL30, RPS13, RPS16, RPS20, RPSA, RRAS2, RRM1, RRP9, SAE1, SCAMP3, SCYL2, SDK1, SEC31A, SELENBP1, SEMA3A, SEMA3F, SEPTIN11, SERPINH1, SF3A1, SF3A3, SFPQ, SGCE, SLC16A1, SLC44A1, SLK, SMU1, SND1, SNRNP40, SNRPB2, SNU13, SNX1, SRPX, SSRP1, STAT3, SUPT16H, TARS1, TBCD, TFG, THBS3, TIE1, TIMP3, TLE3, TLN1, TOP2A, TPP2, TRAP1, TRMT1, TRMT61A, TSG101, TSPAN9, TUBA4A, TUBB1, TXN, TXNDC5, U2AF2, UAP1, UBE2M, UCHL3, UGDH, UGGT1, UPF1, UROC1, USP5, VPS26A, VPS29, VPS45, WDFY1, WDR1, WDR5, WDR77, WNK1, XPOT, YBX1, YWHAB, YWHAG, YWHAH
Column: JEX2-4-e70058-s001.xlsx-S17-Unnamed_3

Genes (357): A1BG, AASDHPPT, ABI3BP, ACAN, ACE, ADAMTS13, ADAMTSL2, ADGRG6, ADH4, ADIPOQ, AEBP1, AGT, AHSG, AKAP12, ALCAM, ALDOB, ANGPTL3, ANPEP, ANTXR2, ANXA4, AP1G1, AP2B1, APCS, APLP2, APMAP, APOA2, APOA4, APOBR, APOC4, APOH, ARF4, ARPC2, ASPN, ATP6V1E1, ATRN, B3GNT2, B4GAT1, BABAM2, BCCIP, BCHE, BPIFB1, BROX, BTD, C1RL, C1S, C2, C4A, C4B_2, C5, C6, C7, C8A, C8B, C8G, C9, CA1, CADM1, CAPN2, CAPZA2, CAT, CBLN1, CCAR1, CCN1, CD109, CD36, CD44, CD81, CD82, CD9, CDH1, CDH11, CDH13, CDH19, CDH23, CDH6, CEP55, CFB, CFH, CFHR5, CFI, CFP, CHGA, CHGB, CHL1, CHMP2A, CHST3, CILP2, CLEC11A, CLSTN1, CLTC, COL12A1, COL14A1, COL15A1, COL18A1, COL6A1, COL6A2, COL6A3, COLEC10, COMP, COPB1, COPS3, CORO1C, COTL1, CP, CPB2, CPN1, CPN2, CPNE1, CPNE3, CRISP3, CRTAC1, CSF1, CSF1R, CST3, CTNNB1, DCTN1, DDX21, DKC1, DKK3, DNAJA1, DPT, DSTN, ECM2, EEF1B2, EEF1G, EFEMP1, EFEMP2, EHD1, EHD4, EIF5, EXT2, F10, F11R, F12, F13B, F2, F7, F8, FAT1, FAT4, FBLN1, FCGBP, FCN2, FERMT3, FETUB, FLT4, FMOD, FST, GALE, GALT, GANAB, GC, GEMIN5, GGH, GNAI2, GNPTG, GOLIM4, GOLM1, GPC1, GPC4, GPLD1, GPX3, GSN, HBD, HGFAC, HLA-A, HNRNPA3, HRG, HSP90AA1, HSPA5, HTRA1, HYOU1, IGFALS, IGLL5, IL7R, IPO5, IQGAP2, ITGB1, ITGB3, ITIH3, ITIH4, KLKB1, KNG1, KRT1, KRT10, KRT2, KRT5, KRT9, LAMA1, LAMA2, LAMB1, LAMC1, LBP, LCAT, LDLR, LPL, LRG1, LRP1, LRRN4, LSM8, LTBP1, LTBP2, LUM, MAN2A1, MAN2A2, MAPK1, MAPRE1, MASP1, MASP2, MBL2, MCM6, MEMO1, MEP1A, MFGE8, MGAT1, MIA3, MSN, MTR, MTREX, MYO1C, NACA, NADSYN1, NCAN, NCKAP1, NID1, NID2, NMRAL1, NOP56, NOP58, NRP1, NRP2, NT5DC1, OIT3, OLFM1, OMD, ORM1, ORM2, OSBP, P3H1, P4HB, PA2G4, PAM, PARVB, PCBP1, PCDHGC3, PCYOX1, PDIA3, PGLYRP2, PI16, PIGR, PLA2G7, PLG, PLOD1, PLS3, PLTP, PLXDC1, PLXDC2, PMEL, PMM2, POSTN, PPA1, PPBP, PPP6C, PRDX2, PRG4, PRKCSH, PROZ, PRP4K, PRPF4, PSMA4, PSMD5, PTGES3, PTGFRN, PTPRG, PXDN, PYGB, PYROXD2, QSOX1, QSOX2, RAB8B, RAP1GAP2, RBP4, RDX, RELN, RHOG, RPL10A, RPL18, RPL22, RPL28, RPL4, RPL5, RPLP0, RPP30, RPS23, RPS7, SDCBP, SELENOP, SELL, SEPTIN9, SERPINA10, SERPINA3, SERPINA4, SERPINA5, SERPINA6, SERPINA7, SERPINC1, SERPIND1, SERPINF1, SERPINF2, SEZ6L, SEZ6L2, SF3B1, SHBG, SLC2A1, SLC4A1, SLC7A1, SMARCA5, SNRNP200, SOD3, SPARC, SPP1, SPP2, SPTA1, ST3GAL6, STOM, STXBP3, SUPT5H, SUPT6H, SUSD5, SVEP1, TFRC, TG, TGFBI, THBS1, THBS2, THBS4, TIMP2, TLN2, TNC, TOP2B, TPM4, TRNT1, TTR, TTYH3, TUBB4A, UBA3, UBR4, USP15, VASN, VASP, VCAN, VCL, VCP, VTA1, YWHAE, YWHAQ, YWHAZ
Column: JEX2-4-e70058-s001.xlsx-S17-Unnamed_6

Genes (376): A2M, ACBD3, ACHE, ACLY, ACTA1, ACTBL2, ACTN4, ACTR1A, ACTR2, ACTR3, ADAM10, ADGRF5, ADH5, ADSL, AGRN, AHCY, AHSA1, AKR1A1, AKR7A2, ALAD, ALB, ALDH16A1, AMBP, AMPD2, ANGPTL6, ANK1, ANKFY1, ANXA11, ANXA2, AP1B1, APOA1, APOA5, APOB, APOC1, APOC2, APOC3, APOD, APOE, APOF, APOL1, APOM, APRT, ARCN1, ARF5, ARHGAP1, ARHGAP45, ARHGDIA, ARPC1B, ARPC4, ASS1, ATIC, ATP1A1, ATP1B3, ATP6V1A, ATP6V1H, BCAP31, BLMH, BLVRA, BSG, C1QA, C1QB, C1QC, C1QTNF3, C1R, C3, C4BPA, C4BPB, CA2, CAB39, CAMP, CANX, CAPN1, CAPNS1, CAPZA1, CAPZB, CARS1, CAVIN2, CCT2, CCT6A, CCT7, CD14, CD151, CD248, CD5L, CD63, CDC37, CDH5, CETP, CFD, CFHR2, CILP, CLIC4, CLU, CNDP2, CNN2, CNP, CNTN1, COL1A1, COL3A1, COL5A1, COL6A6, COLEC11, COMT, COPS2, COPS5, CPSF1, CRLF3, CRYZ, CSPG4, CSRP1, CTNNA1, CUL5, CYFIP1, CZIB, DCAF7, DCXR, DDB1, DDX17, DERA, DIS3, DNAJA2, DNAJB11, DNM1L, DNM2, DPP3, DPYSL2, DRG1, DSG2, DSP, EEF2, EHD3, EIF3D, EIF3I, EIF3K, EIF4A1, EIF4A3, EMILIN2, EPB42, ERP44, ESD, F11, F13A1, F5, FABP5, FASN, FBN1, FBXL18, FCN1, FCN3, FERMT2, FGA, FGB, FGFBP2, FGG, FHL1, FKBP4, FLG2, FLNC, FN1, FTO, G6PD, GALNT2, GARS1, GDI1, GMPPB, GP1BA, GP1BB, GPS1, GRHPR, HABP2, HBA2, HBB, HEG1, HK1, HMCN1, HNRNPM, HNRNPU, HP, HPR, HPRT1, HPX, HSPA2, HSPA4, HUWE1, IDE, IDH1, IGLL1, IGSF8, ILF2, INHBC, IPO7, IST1, ITGA2B, ITGA5, ITIH1, ITIH2, JCHAIN, JUP, KIF5B, KPRP, KRT16, LAMTOR3, LANCL1, LAP3, LGALS3BP, LPA, LTF, LYN, LYVE1, MAPRE2, MARCO, MCAM, MCM2, MCM4, MCM7, MCTS1, MDH1, MMP2, MMRN1, MMRN2, MPP1, MPST, MRC1, MTTP, MXRA5, MYH10, MYH11, MYL6, NAP1L1, NAP1L4, NAPA, NBEAL2, NCAM1, NDNF, NDST1, NEK9, NELL2, NEO1, NPEPPS, NPM1, NRDC, NT5C2, NUDT21, OGN, OLA1, PARP1, PCOLCE2, PCSK9, PDCD6, PDGFRB, PDIA4, PDIA6, PEBP1, PEPD, PFKL, PFKP, PGAM1, PGD, PIP4K2A, PKLR, PLXNB1, PLXNB2, PODXL, POFUT1, POLR2G, PON1, PON3, PPME1, PPP1CA, PPP1CB, PPP2R5A, PRDX1, PRG2, PRKAR1A, PROC, PROS1, PRPS1, PRPSAP2, PSMA1, PSMA5, PSMB1, PSMB4, PSMC3, PSMD12, PSMD2, PSMD6, PTGDS, PTPA, PTPN11, PTPN6, PTPRJ, PTPRZ1, PVR, PYGL, QDPR, RAB18, RAB1A, RAB2A, RAB5A, RAB5C, RAB6A, RAC1, RANGAP1, RASGRP2, RBBP4, RHOA, RHOB, RPL17, RPL27A, RPL3, RPL7, RPL7A, RPL8, RPS24, RPS25, RPS3, RPS6, RPS8, RSU1, RUVBL1, RUVBL2, SAA4, SCLY, SELPLG, SEMA4B, SEPTIN2, SEPTIN6, SEPTIN7, SEPTIN8, SERPINA1, SERPING1, SLC1A5, SMC3, SNX5, SNX6, SPARCL1, SPTB, SRC, SRGN, SSB, SSC5D, ST8SIA4, STIP1, STXBP2, SYNCRIP, TAGLN2, TALDO1, TCP1, TF, TFPI, TIMP1, TNXB, TPI1, TPM3, TSN, TSPAN14, TTN, TUBB, TUBB3, TWF2, UBA1, UBE2L3, UBE2O, UGP2, VAT1, VCAM1, VTN, VWF, WDR12, WDR44, XPNPEP1, XPO7, XPR1, XRCC6, XYLT2, YARS1
Column: JEX2-4-e70058-s001.xlsx-S17-Unnamed_9

Genes (642): AARS1, ABCE1, ABI3BP, ACAN, ACLY, ACO1, ACTA1, ACTBL2, ACTN4, ADAM10, ADAMTS1, ADAMTS13, ADGRF5, ADIPOQ, ADK, ADSS2, AFP, AGT, AHSA1, AKAP12, AKR1A1, AKR7A2, ALDH16A1, ALDOA, AMBP, AMDHD1, ANTXR2, ANXA2, ANXA4, ANXA5, ANXA6, AP1B1, AP1S1, AP2A1, AP2A2, APCS, APMAP, APOA1, APOA2, APOA4, APOB, APOBR, APOC4, APOE, APOH, APOL1, ARCN1, ARF4, ARF6, ARRB1, ARRDC1, ASL, ASPN, ASS1, ATG7, ATP1B3, ATP2B1, ATP6V1B2, ATP6V1E1, AZGP1, B4GALT4, B4GAT1, BCCIP, BGN, BLMH, BLVRB, BMP1, BPGM, BPIFB1, BSG, BZW2, C1QA, C1QB, C1QC, C1QTNF3, C1R, C1RL, C1S, C3, C4A, C4BPA, C4B_2, C5, C7, C9, CA1, CA2, CADM1, CALR, CAMP, CAND1, CAP1, CAPN1, CAPN2, CARS1, CBLN1, CBS, CCT3, CCT6A, CCT8, CD109, CD14, CD36, CD44, CD47, CD5L, CD81, CD9, CDC37, CDC40, CDC42, CDH1, CDH13, CDH23, CDH5, CDK1, CDK2, CERT1, CETP, CFD, CFHR2, CFHR5, CFI, CFP, CHGA, CHGB, CHL1, CHMP1A, CILP2, CKAP5, CKB, CKM, CKMT1B, CLEC11A, CLEC3B, CLIC1, CLIC4, CLTC, CLU, CNDP1, CNN2, CNTN1, COL18A1, COL5A1, COL6A1, COL6A2, COL6A3, COMP, COPA, COPB1, COPS2, COPS3, COPS6, CORO1A, CP, CPN1, CPNE3, CPOX, CRTAC1, CSAD, CSF1, CST3, CTBP1, CTNNA1, CTPS1, CUL2, CXADR, CZIB, DAPK2, DBH, DDX21, DDX3X, DERA, DHX15, DIP2B, DKK3, DNAJA1, DNAJA2, DPP3, DPP4, DPP9, DPT, DYNC1I2, ECHDC1, ECM1, ECPAS, EEF1G, EFEMP1, EHD4, EIF3D, EIF3E, EIF3F, EIF3I, EIF3M, EIF4A2, EIF5, EIF6, ELAC2, ELOB, ELP1, ELP3, ENO1, EPB42, EXOSC2, EXOSC9, EXTL2, EZR, F10, F11, F11R, F13A1, F2, F5, F7, F8, F9, FARP1, FAT4, FBLN1, FBLN2, FBLN5, FBXL18, FCGBP, FCN2, FCN3, FERMT3, FETUB, FGA, FGB, FGFBP2, FGG, FH, FHOD1, FLG2, FLNA, FLOT1, FLOT2, FMOD, FN3KRP, FST, FTL, FUCA1, G6PD, GALE, GALK1, GALM, GALNT2, GALNT7, GANAB, GAPDH, GART, GC, GCN1, GDI2, GET3, GGH, GGPS1, GLIPR2, GMDS, GNAI2, GNAS, GNB1, GNB2, GNPTG, GOLIM4, GOLM1, GP1BA, GP1BB, GPC4, GPLD1, GPS1, GPX3, GSR, GSTM3, H6PD, HABP2, HARS1, HAT1, HBA2, HBD, HDAC1, HEG1, HGD, HMCN2, HMGCS1, HNRNPA2B1, HNRNPA3, HNRNPK, HNRNPU, HNRNPUL1, HPR, HPX, HRG, HSP90AA1, HSP90AB1, HSPA4, HSPA5, HSPA8, HSPB1, HSPD1, HTRA1, HUWE1, IGF2R, IGFALS, IGSF8, IL7R, ILF2, ILK, INHBC, IPO7, IST1, ITGA2, ITGB1, ITGB3, ITIH1, ITIH2, ITIH3, ITIH4, JCHAIN, KARS1, KHDRBS1, KLKB1, KNG1, KPNA2, KPNB1, LAMA2, LAMB1, LAMC1, LAMP1, LAMP2, LANCL1, LANCL2, LBP, LCAT, LDHA, LDHB, LDLR, LIMS1, LMAN2, LPA, LPL, LRG1, LRP1, LRRN4, LTBP1, LTBP2, LTF, LUM, LYN, LYVE1, M6PR, MAGED2, MAN1A1, MAN2B1, MAPK14, MAPRE1, MAPRE2, MARCKSL1, MASP1, MASP2, MAT1A, MAT2B, MBL2, MCM6, MEMO1, MEP1A, MFGE8, MGAT1, MIA3, MMRN2, MON2, MPZL1, MRC2, MSN, MTAP, MXRA5, MYH9, MYL6, MYO6, NACA, NAP1L1, NAP1L4, NARS1, NCAM1, NCAN, NDNF, NIBAN2, NID2, NLN, NRBP1, NRDC, NUCLEOLIN, NUDT12, NUDT21, NUTF2, OGN, ORM1, ORM2, OSGEP, P4HB, PAH, PAICS, PAK2, PAM, PARVB, PBLD, PCBP2, PCDH12, PCDHGC3, PCOLCE, PCOLCE2, PCYOX1, PDCD6, PDCD6IP, PDE5A, PDIA3, PDIA4, PEBP1, PFKM, PFN1, PGAM1, PGAM4, PGD, PGK1, PGLYRP2, PGM2, PGM3, PI16, PIGR, PITHD1, PITPNB, PKHD1L1, PKM, PLA2G7, PLCG2, PLEK, PLG, PLTP, PLXDC1, PLXNB1, PLXNB2, PMEL, PNP, PODXL, POLR2G, POLR3C, PON1, PON3, POSTN, PPIA, PPIB, PPIC, PPIL1, PPP4C, PRDX1, PRDX6, PRG2, PRG4, PRKACB, PRKAR1A, PRKAR2A, PRKCSH, PRKDC, PROC, PROCR, PROS1, PROZ, PRP4K, PRPF8, PRXL2B, PSMA1, PSMA2, PSMA3, PSMA6, PSMA7, PSMB1, PSMB2, PSMB3, PSMB5, PSMB6, PSMC1, PSMC2, PSMC5, PSMD2, PSMD7, PSMD8, PTGDS, PTGES3, PTGFRN, PTPN11, PTPRF, PTPRG, PTPRJ, PTPRK, PTPRS, PTPRZ1, PTX3, PUS7, PYCR3, PYGB, PYROXD2, QARS1, RAB1A, RAB21, RAB5C, RAB7A, RAB8A, RABGGTA, RAC1, RAN, RAP1A, RASGRP2, RBP4, RECQL, RELN, RGN, RHOA, RHOB, RO60, RPA2, RPL14, RPL18, RPL22, RPL30, RPL4, RPL7, RPL7A, RPL8, RPLP0, RPS13, RPS20, RPS3, RPS7, RRAS2, RSU1, SAA4, SDCBP, SDK1, SELENOP, SELL, SELPLG, SEMA3A, SEMA3F, SEPTIN11, SEPTIN2, SERPINA1, SERPINA10, SERPINA3, SERPINA4, SERPINA5, SERPINA7, SERPINC1, SERPINF1, SERPING1, SERPINH1, SEZ6L, SEZ6L2, SF3A3, SHBG, SLC1A5, SLC2A1, SLC44A1, SLC4A1, SLC7A1, SLK, SMU1, SND1, SNRNP40, SNRPB2, SNU13, SNX1, SNX6, SPARCL1, SPP1, SPP2, SPTB, ST3GAL6, ST8SIA4, STAT3, STIP1, STOM, STXBP2, STXBP3, SUPT16H, SUSD5, TARS1, TCP1, TFG, TFPI, TFRC, TG, TGFBI, THBS3, THBS4, TIMP2, TLE3, TLN1, TLN2, TNC, TNXB, TOP2A, TPI1, TPM3, TRAP1, TRMT1, TSPAN9, TTR, TUBA4A, TUBB, TUBB1, TUBB3, TXN, TXNDC5, UBA1, UBA3, UBE2L3, UBE2M, UBE2O, UGGT1, UPF1, USP15, VAT1, VCAM1, VCL, VCP, VPS29, VPS45, VTN, WDFY1, WDR1, WDR44, WNK1, XPNPEP1, XPOT, XYLT2, YARS1, YWHAB, YWHAE, YWHAG, YWHAH, YWHAQ, YWHAZ
Column: JEX2-4-e70058-s001.xlsx-S18-Unnamed_4

Paper: PMC12199058 (part 2 of 2)
